Paper: PMC10919017 (part 2 of 4)
Source: Rummagene, which extracts columns of genes from supplementary tables. Genes are given as human symbols even where the study used another organism, and not in the table's order.

Column: 40104_2024_1001_MOESM1_ESM.xlsx-HiC-Unnamed_6
Genes (1727): AAGAB, AAMDC, AASS, ABCB10, ABCB7, ABCC1, ABCC6, ABCG1, ABHD14A, ABHD3, ABI1, ABL1, ABR, ABRAXAS2, ABTB3, ACADL, ACADS, ACADSB, ACAT2, ACBD5, ACE2, ACER3, ACKR3, ACOT12, ACTA1, ACY1, ADAM15, ADAMTS14, ADAMTS3, ADCYAP1, ADGRD2, ADGRG2, ADGRG7, ADGRL2, ADH1C, ADH4, ADH6, ADI1, ADK, ADORA2A, ADORA2B, AFDN, AFF3, AFG3L2, AFP, AGPAT2, AGPAT3, AGPAT4, AGT, AIFM2, AK1, AK6, AK8, AKAP10, AKR1A1, AKR1B10, ALAS1, ALB, ALDH1A3, ALDH3A2, ALDOC, ALG8, ALOX5AP, AMER1, AMIGO3, AMT, ANAPC15, ANAPC16, ANKDD1A, ANKRD12, ANKRD13B, ANKRD17, ANKRD26, ANKRD29, ANKRD34B, ANO3, ANO5, AP1S2, APBB1IP, APBB2, APCDD1, APEH, APOOL, APPL2, AQP11, AQP8, ARAP3, ARHGAP17, ARHGAP20, ARHGAP21, ARHGAP6, ARHGEF9, ARID1B, ARL14EP, ARL6IP1, ARL9, ARMC3, ARMH1, ARPC5L, ARTN, ARV1, ASB12, ASB15, ASB18, ASB6, ASB7, ASCC1, ASCL4, ASPA, ASPHD1, ASPM, ASS1, ATE1, ATG10, ATG3, ATG7, ATIC, ATOH1, ATOH7, ATP10D, ATP1B1, ATP2B2, ATP6AP1, ATP6V0B, ATP6V1G3, ATP8A1, ATP8A2, ATRIP, ATRX, AVPR2, B3GALT2, B3GALT5, B3GALT9, B3GLCT, B4GALT2, BACE2, BANK1, BAP1, BARD1, BARHL1, BARHL2, BBLN, BBOX1, BCKDHB, BCL10, BCLAF3, BCR, BDH2, BDNF, BEST4, BGN, BHLHA9, BLMH, BLTP2, BLZF1, BMERB1, BMI1, BMPR1B, BMX, BOC, BPGM, BRCA2, BRDT, BRICD5, BRINP1, BRK1, BRWD1, BRWD3, BSN, BTBD19, BTBD8, BTD, BUB3, C10orf67, C10orf88, C11orf87, C12orf43, C12orf75, C15orf61, C18orf63, C1QL2, C1orf146, C1orf198, C1orf52, C1orf53, C2CD2, C2CD3, C2orf76, C4orf17, C5, C6orf120, C8orf48, C9orf78, CABIN1, CABLES1, CABP1, CABYR, CACNG3, CADM2, CADPS2, CALD1, CALML4, CAMK2G, CAMKV, CAMSAP1, CAPN5, CAPN9, CAPNS2, CARD9, CASKIN1, CBLN2, CBS, CCAR1, CCDC110, CCDC117, CCDC14, CCDC17, CCDC180, CCDC181, CCDC191, CCDC34, CCDC80, CCDC91, CCDC93, CCN1, CCND2, CCNG2, CCNI, CCR6, CCSAP, CCSER1, CD226, CDC20, CDC7, CDC73, CDH23, CDK5RAP2, CDK8, CDK9, CDKAL1, CDKL5, CDX2, CDX4, CEL, CENPE, CENPP, CEP192, CEP20, CEP43, CEP76, CERCAM, CETN1, CFAP221, CFAP44, CFAP77, CFAP92, CFAP96, CFH, CHCHD1, CHEK2, CHIC1, CHM, CHMP2B, CHN2, CHRDL2, CHRNA9, CHST10, CHST15, CHST3, CHSY1, CIDEA, CILP, CISD2, CIZ1, CKAP4, CKMT2, CLCA1, CLCA2, CLCN4, CLCN5, CLDN2, CLDN23, CLDND1, CLEC19A, CLN6, CLNS1A, CLPX, CLTC, CLTRN, CLUL1, CMC1, CMPK2, CMSS1, CNBP, CNDP1, CNDP2, CNGA1, CNGA2, CNGA3, CNKSR3, CNOT11, CNOT6L, CNTRL, COA5, COG2, COG7, COL13A1, COL24A1, COL27A1, COL5A1, COL8A1, COLEC11, COLQ, COMMD3, COMMD8, COPS8, COQ4, COQ5, CORIN, COX18, COX6A1, CPAP, CPD, CPED1, CPOX, CPXM2, CRACDL, CRAT, CRB1, CRB2, CREB5, CREG2, CRK, CRKL, CRY1, CRYAA, CRYBA1, CRYBA4, CRYBB1, CRYL1, CSMD3, CTBP2, CTBS, CTNNA1, CTNS, CTTNBP2, CUZD1, CXCL13, CYB5A, CYP4V2, DAB2IP, DACH2, DACT2, DAG1, DAPP1, DAZL, DBI, DCBLD2, DCK, DCTN5, DDAH1, DDIT4, DDTL, DDX10, DDX21, DDX28, DDX31, DDX51, DDX59, DEK, DELE1, DENND1A, DENND1B, DENND4A, DEPDC1B, DEPDC5, DERA, DERL3, DGCR2, DHFR, DHRS13, DHX40, DIMT1, DIPK1B, DIPK1C, DLL1, DMAP1, DMBX1, DNA2, DNAH1, DNAI3, DNAJB12, DNAJB14, DNAJB9, DNAJC1, DNAJC18, DNASE2B, DNLZ, DNM1, DOC2B, DOCK2, DOCK4, DOK6, DOLK, DOLPP1, DPEP2, DPH1, DPH2, DPM2, DPP8, DPT, DRC11, DRD3, DRG1, DSCAM, DTX3L, DUS2, DUSP19, DUSP29, DUSP4, DYNC2I2, DYNLL1, DYNLT1, DYNLT2, DYNLT4, E2F3, E4F1, EARS2, EBAG9, ECM2, ECSCR, EEF1AKMT1, EEF1AKMT2, EEIG1, EFCAB5, EFCC1, EFHB, EGFL6, EGFL7, EIF1AX, EIF2B3, EIF4E, EIF4EBP2, EIF4ENIF1, EIF5B, EIPR1, ELF2, ELOVL1, ELOVL4, ELOVL7, EMC2, EMC3, EMC6, EMCN, EMILIN2, EMSY, EN1, ENDOG, ENG, ENKUR, ENTR1, ENY2, EPHA7, EPHX3, EPS8, ERAL1, ERBB4, ERCC8, ERG, ERI1, ERI3, ERMARD, ERN2, ESCO1, ESS2, ESYT3, ETF1, ETS2, EXOC8, EXOSC2, EXPH5, EZR, F13B, F5, FAAH, FAM114A1, FAM120B, FAM13A, FAM149A, FAM151B, FAM222B, FAM3B, FAM3C, FAM53B, FAM89A, FANCB, FANCD2, FANCF, FAR2, FBXL4, FBXO7, FCHSD1, FCN3, FDX1, FEM1B, FERRY3, FEZF1, FGF16, FGF18, FGF23, FGF6, FGF9, FGFR2, FHL5, FIBIN, FILIP1L, FKBP14, FLOT2, FLT1, FLT3, FN1, FNBP1, FNDC1, FOLR3, FOXI1, FOXN1, FPGS, FRAS1, FRMD1, FRMPD4, FRY, FRZB, FSAF1, FSHB, FTO, FUBP3, FUT9, GABRA2, GABRA3, GABRA4, GABRE, GABRG1, GABRP, GABRQ, GAD2, GALNT15, GALNT2, GAS2, GATA6, GATC, GBGT1, GBX2, GC, GDPD1, GDPD4, GEMIN4, GET1, GFER, GFI1B, GGA2, GGT5, GIT1, GJA3, GJB2, GJB6, GLE1, GLMN, GLOD4, GLOD5, GLRA2, GLRX2, GLYCTK, GMPPB, GNAI2, GNAL, GNAT1, GNAZ, GNG5, GNPAT, GNPDA2, GNPTG, GOLGA1, GOLGA2, GOSR1, GP9, GPBP1L1, GPM6B, GPR107, GPR12, GPR15, GPR161, GPR26, GPR37, GPR62, GPR63, GPR85, GPRIN3, GPSM1, GPX1, GRAMD1C, GREB1L, GRID2, GRID2IP, GRM2, GRM8, GRPR, GRSF1, GRXCR1, GSC2, GSTT1, GSX1, GTF2B, GTF2H5, GTF3A, GTF3C5, GTPBP8, GUCD1, GUCY2D, GUF1, H2AZ1, HACD3, HACL1, HASPIN, HDAC3, HDX, HECTD3, HEG1, HERC3, HERC4, HFM1, HIC1, HK1, HKDC1, HMGB1, HMGN1, HMGN5, HMGXB4, HMX2, HMX3, HNF1A, HNRNPH3, HOPX, HPDL, HPS4, HRH1, HRH4, HS2ST1, HS3ST2, HS3ST4, HSCB, HSF2BP, HSPA9, HSPH1, HTR1B, HTR1F, HTRA1, HYAL3, HYI, IARS1, IBTK, ID4, IER5L, IFRD1, IFT88, IGDCC3, IGDCC4, IGF2R, IGLL1, IGSF5, IKZF2, IKZF5, IL17D, IL18R1, IL18RAP, IL1R1, IL1R2, IL33R, IL36R, IL4R, ILDR1, IMMP2L, IMPA2, IMPACT, IMPG1, ING3, INPP4A, INPP5E, INPP5K, INSIG2, INSYN2B, INTS4, IP6K1, IPCEF1, IPO11, IPO13, IPPK, IQCF6, IQCH, IQUB, IRAK1BP1, IRX3, IRX5, IRX6, ISX, ISY1, ITGA11, ITGB5, ITPRIPL2, JCHAIN, KALRN, KANSL1L, KAT2B, KAT6B, KATNAL1, KBTBD13, KCNA4, KCND2, KCNE3, KCNH8, KCNJ15, KCNMA1, KCNMB1, KCNT1, KCNT2, KCNV1, KCTD14, KCTD21, KCTD5, KCTD8, KDM4A, KDM8, KIAA1217, KIF12, KIF14, KIF18A, KIF25, KIF2A, KIF2C, KIFBP, KL, KLB, KLF3, KLF8, KLHL22, KLHL27, KLHL32, KLHL4, KLHL42, KLHL5, KLKB1, KREMEN1, KYAT1, KYAT3, LAMA3, LAMC3, LAMTOR1, LAMTOR3, LANCL1, LARGE1, LATS2, LCA5, LCA5L, LCMT1, LCP2, LCTL, LDLRAD4, LGR4, LHPP, LHX2, LHX3, LHX6, LHX9, LIAS, LIMCH1, LIMK2, LIN7C, LIPT1, LIPT2, LMLN, LMO3, LMO4, LMOD2, LNP1, LOC102724197, LONRF2, LPAR3, LPCAT2, LPIN2, LRMDA, LRRC20, LRRC32, LRRC3B, LRRC41, LRRC70, LRRC75A, LRRC75B, LRRC8A, LRRC8C, LRRC8D, LRRFIP1, LRRK1, LRRN3, LRRTM2, LRTOMT, LSM8, LSMEM1, LSMEM2, LURAP1, LYG2, MACROH2A2, MANEA, MANSC4, MAP2, MAP2K1, MAP2K5, MAP3K15, MAP4K4, MAP7D2, MARCO, MARF1, MAS1, MAST2, MASTL, MATR3, MBOAT1, MBOAT4, MC2R, MC5R, MCOLN2, MCOLN3, MCU, MED15, MED22, MED27, MED8, MEGF11, MEGF9, MEI4, METAP1, METTL4, MFHAS1, MGARP, MGAT4A, MGST1, MIB1, MICU2, MID1, MIF, MIGA2, MIMS1, MITD1, MKNK1, MKRN2, MKRN2OS, MKX, MLEC, MLLT10, MLPH, MLST8, MMACHC, MMP2, MMRN1, MMS22L, MN1, MOB1B, MOG, MON1A, MORN5, MOSPD2, MPHOSPH8, MPL, MPP7, MPPE1, MPPED2, MREG, MRM3, MRPL1, MRPL18, MRPL30, MRPL57, MRPS2, MRPS35, MSI1, MSL3, MST1, MST1R, MTERF2, MTFMT, MTIF3, MTMR6, MTMR8, MTTP, MTUS2, MUC13, MUTYH, MYH11, MYL1, MYL12A, MYL12B, MYO18A, MYO1C, MYO3A, MYO6, MYO7A, MYOM1, MYOZ1, MYPN, MYT1L, MZB1, N4BP2, N4BP2L1, N4BP2L2, NACC2, NAIF1, NAPG, NARS2, NASP, NCBP3, NCKAP1, NCOR1, NCS1, NDC80, NDE1, NDST2, NDUFA5, NDUFA8, NDUFA9, NDUFAB1, NDUFAF2, NDUFAF4, NDUFC2, NDUFV2, NDUFV3, NEBL, NEK10, NEK6, NEK7, NEK8, NELL1, NETO1, NEU3, NEUROG3, NEXMIF, NFATC3, NFKB1, NFXL1, NGLY1, NHERF2, NHS, NICN1, NIPAL1, NIT2, NKIRAS1, NKX1-2, NME7, NMS, NOCT, NOL8, NOTCH1, NOX3, NOXO1, NPAS2, NPC1, NPFFR1, NPFFR2, NPM1, NPW, NR1D2, NR5A1, NR5A2, NR6A1, NRCAM, NRSN1, NSDHL, NSMCE1, NSMCE4A, NSRP1, NSUN4, NSUN7, NTHL1, NTMT1, NTNG2, NUAK1, NUDCD1, NUDT13, NUFIP2, NUMA1, NUP133, NUP188, NUP214, NUP35, NUP54, NUP58, NXN, OASL, OAT, ODAD2, ODF2, ODF2L, OFD1, OIT3, OLFM1, OLFML2A, OMP, OPRM1, ORM1, OSBPL11, OSBPL1A, OTUD1, OXNAD1, OXSM, P2RX5, P4HA1, P4HA3, PACRG, PAIP2B, PAK1, PALB2, PALD1, PAN3, PANK3, PARP14, PARP16, PARP3, PARP4, PATZ1, PBLD, PCBD1, PCBP4, PCDH1, PCDH10, PCDH12, PCDH18, PCDHA1, PCDHA2, PCDHA3, PCDHA4, PCDHA5, PCDHA6, PCDHA7, PCDHAC1, PCDHAC2, PCDHB3, PCDHGA2, PCDHGC3, PCDHGC5, PCP4, PCSK6, PDCD2, PDCD7, PDCL, PDCL3, PDE2A, PDE4D, PDE9A, PDHA2, PDLIM3, PDPK1, PDS5A, PDS5B, PDSS1, PDX1, PDXK, PGBD5, PGM2, PGM2L1, PGP, PHF10, PHF12, PHF19, PHKA2, PHOX2B, PHYHD1, PIAS1, PIERCE1, PIEZO2, PIGA, PIGL, PIGS, PIGY, PIK3IP1, PIK3R3, PIP4K2A, PIPOX, PISD, PITPNA, PITPNB, PKD1, PKN3, PKNOX1, PLA2G12B, PLA2G1B, PLAU, PLCL2, PLEKHA1, PLEKHA8, PLEKHO2, PLG, PLK1, PLK2, PLK3, PLPP4, PLPP7, PMPCA, PNLDC1, PNPLA8, POF1B, POFUT4, POGLUT3, POLD3, POLDIP2, POLR1D, POLR3B, POMGNT1, POMP, POMT1, POP5, POT1, POU1F1, POU3F2, POU3F4, PP2D1, PPA1, PPARG, PPEF1, PPEF2, PPIF, PPM1E, PPM1M, PPME1, PPP1R26, PPP1R3B, PPP3CA, PPP4R1, PPP6C, PRAG1, PRDM12, PRDM15, PRDM4, PRDX1, PRELID3A, PRKACB, PRKCB, PRKN, PRL, PRLH, PROB1, PROCA1, PRPF8, PRPS2, PRR11, PRR14L, PRR15, PRRC2B, PRRG3, PRRT1B, PRRX2, PRTFDC1, PSAP, PSMB1, PSMB7, PSMD5, PSMG1, PSMG2, PSPC1, PSTK, PTCH2, PTCHD3, PTF1A, PTGES, PTGES2, PTGR3, PTGS1, PTHLH, PTPA, PTPN2, PTPRC, PTPRF, PTPRO, PTPRZ1, PTRH2, PWP1, PXDN, QKI, QRFP, QSOX2, QTRT2, RAB11A, RAB14, RAB17, RAB18, RAB26, RAB31, RAB34, RAB36, RAB3C, RAB43, RAB4A, RAB5A, RAB9A, RABEPK, RABGAP1, RABGEF1, RAD17, RAD51AP1, RAD51C, RAD54L, RAD54L2, RAF1, RAI2, RALBP1, RANBP17, RAP1GDS1, RAPGEF1, RARB, RARS1, RASGRF2, RASL11A, RASL12, RASSF6, RBBP6, RBBP7, RBBP8, RBM10, RBM18, RBM44, RBM47, RBM6, RDX, RELL1, RELL2, REPS2, REV1, RFC1, RFC3, RFLNB, RFTN1, RFX4, RFX8, RGL4, RHOA, RHOH, RHOU, RILP, RIOK3, RIPK4, RIPPLY1, RMC1, RMP64, RNASEH1, RNASET2, RNF10, RNF123, RNF144A, RNF144B, RNF149, RNF169, RNF17, RNF220, RNF5, RNF6, RNMT, RO60, ROCK1, RPA1, RPEL1, RPF1, RPGRIP1L, RPH3AL, RPL15, RPL21, RPL23A, RPL31, RPL35, RPL4, RPL7A, RPL9, RPS15A, RPS6KA6, RPS7, RPS8, RRAGA, RRP1B, RS1, RSAD2, RSF1, RSKR, RSPH1, RSPH14, RTCB, RTN4RL1, RTTN, RUFY2, RUFY3, SAMD8, SAMTOR, SAR1A, SARM1, SATB1, SCAF8, SCAI, SCARB2, SCARF1, SCML2, SCNN1B, SCNN1G, SCRN1, SCTR, SDF2, SEBOX, SEC16A, SEC24C, SEH1L, SELENOS, SEMA3B, SEMA3F, SEMA3G, SEPTIN11, SERAC1, SERPINF1, SERPINF2, SET, SETX, SEZ6, SEZ6L, SF3B5, SFI1, SFT2D2, SGCG, SGO1, SGPL1, SH2D3C, SH3BGR, SH3BGRL, SH3BGRL2, SH3GLB2, SH3KBP1, SHISA2, SHISA3, SHISA5, SHPK, SHROOM3, SIK1, SIL1, SIRT4, SKA3, SKIDA1, SKOR1, SLC12A8, SLC13A1, SLC13A2, SLC15A5, SLC17A6, SLC19A2, SLC22A1, SLC22A3, SLC23A1, SLC25A16, SLC25A25, SLC27A4, SLC29A3, SLC2A11, SLC30A9, SLC35A5, SLC35D4, SLC37A1, SLC38A3, SLC39A8, SLC43A2, SLC46A1, SLC46A3, SLC47A1, SLC47A2, SLC4A4, SLC4A7, SLC51B, SLC5A1, SLC5A11, SLC5A12, SLC6A1, SLC6A11, SLC6A2, SLC6A4, SLC6A5, SLC6A9, SLC7A1, SLC7A11, SLC9A4, SLC9B2, SLCO2B1, SLIT3, SLITRK1, SLITRK4, SLITRK5, SLITRK6, SMAD3, SMAD6, SMARCB1, SMCHD1, SMG1, SMG6, SMG8, SMIM14, SMIM15, SMOC2, SMPD4, SMYD4, SNAPC4, SNAPC5, SNCA, SNRPA1, SNRPD3, SNTG2, SNX4, SNX9, SOCS6, SOD2, SORBS2, SOWAHB, SOX11, SOX3, SOX4, SPACA9, SPAG16, SPAG5, SPAG6, SPAM1, SPATA1, SPATA22, SPCS2, SPDL1, SPECC1, SPECC1L, SPG21, SPINK2, SPIRE1, SPOCK2, SPOUT1, SPPL3, SPRY3, SPTAN1, SRR, SRRD, SS18, SSBP2, SSH2, SSX2IP, ST3GAL6, ST6GALNAC4, ST6GALNAC6, STARD10, STARD13, STBD1, STEAP3, STOM, STOX1, STRAP, STRBP, STX11, SUPT6H, SUPV3L1, SURF1, SURF6, SUSD2, SVIP, SWI5, SYAP1, SYBU, SYDE2, SYN2, SYN3, SYNGR3, SYNJ2, SYNPO2L, SYT17, SYTL3, SZT2, TACC2, TACR2, TAF13, TAF5L, TAMM41, TAOK1, TAX1BP3, TBC1D1, TBC1D13, TBC1D23, TBC1D5, TBC1D8, TBP, TBX19, TBX6, TCP1, TCP11X2, TCTA, TENM4, TENT5A, TESK2, TET1, TEX14, TEX264, TEX36, TEX47, TFF3, TFG, TFIP11, TGFBR3, TGIF1, THAP10, THAP12, THAP5, THBS2, THNSL1, THOC1, THRB, THRSP, TIAM2, TIGAR, TIMM22, TIMP3, TIMP4, TIPIN, TIPRL, TLCD1, TLCD2, TLCD3A, TLR3, TLR4, TLR7, TMEM131, TMEM156, TMEM168, TMEM181, TMEM242, TMEM248, TMEM250, TMEM263, TMEM33, TMEM37, TMEM45B, TMEM53, TMEM69, TMEM74, TMIGD1, TMLHE, TMPRSS3, TMSB4X, TNKS, TNRC6A, TOE1, TOM1, TOMM70, TOR1A, TOR1B, TOR2A, TPBG, TPBGL, TPO, TPST2, TRAF1, TRAF4, TRAF7, TRAIP, TRAPPC10, TRAPPC12, TRAPPC2, TRARG1, TRHR, TRIAP1, TRIL, TRIM37, TRIM67, TRMT10A, TRPV1, TRPV3, TRUB2, TSC1, TSC2, TSEN2, TSGA10, TSHZ1, TSKU, TSPAN1, TSPAN15, TSPAN17, TSR1, TSR3, TTC13, TTC16, TTC19, TTC28, TTC39C, TTF1, TTF2, TTK, TTLL11, TTLL2, TUBB6, TULP4, TWF2, TWSG1, TXLNG, TXNDC9, TYMS, TYSND1, U2AF1, UBA7, UBAC1, UBAP1L, UBASH3A, UBE2D3, UBE2E1, UBE2E2, UBE2F, UBE2I, UBE2K, UBE3A, UBFD1, UBL3, UCHL1, UCK1, UFL1, UGDH, ULK2, UMODL1, UMPS, UNC119, UNC119B, UNC50, UNC5B, UNC5C, UNC80, UNC93A, UNKL, UPB1, UPRT, UQCRHL, URB2, URM1, UROD, USP12, USP14, USP20, USP31, USP35, USP4, USPL1, UTP3, UTRN, UVRAG, VAMP7, VAPA, VEGFD, VGLL4, VMA12, VPS26A, VPS53, VSIG10L, VSIR, VTN, VWA3B, VWC2L, WASF3, WASHC4, WDR11, WDR19, WDR27, WDR4, WDR73, WDR81, WDR82, WIPF3, WNT11, WNT16, WTAP, WWC1, WWC3, XBP1, XCL1, XNDC1N, XPO4, XRRA1, XYLT1, YES1, YIPF7, YME1L1, YPEL2, YWHAE, YWHAH, ZAR1L, ZBTB20, ZBTB21, ZBTB41, ZC3H12C, ZCCHC24, ZCCHC9, ZDHHC12, ZDHHC14, ZDHHC15, ZDHHC20, ZDHHC23, ZDHHC4, ZER1, ZFYVE16, ZMIZ1, ZMYM2, ZNF148, ZNF185, ZNF277, ZNF326, ZNF385D, ZNF407, ZNF503, ZNF516, ZNF521, ZNF598, ZNF644, ZNF711, ZNHIT6, ZNRF3, ZRANB1, ZRSR2, ZSWIM5, ZSWIM6, ZSWIM7, ZSWIM8, ZWILCH

Column: 40104_2024_1001_MOESM1_ESM.xlsx-HiC-Unnamed_8
Genes (86): ACOX2, ACSBG2, ADAMTS1, ADAMTS5, ALG8, ANGPTL4, AP3M1, AR, BACH1, BCL10, BCS1L, BRINP2, C1orf52, CCDC167, CELF5, CFAP44, COMT, CRY1, CTSB, DDX51, DMTF1, DNASE2B, DUSP29, EBAG9, ENY2, F9, FAM107A, FASN, FBXO31, FDFT1, GALK1, GALR2, GATA4, GGNBP2, GPAM, GSTT1, H3-3B, HEBP1, HTR6, KANK3, KCTD14, KCTD6, LONRF1, LRRC39, LRRC75B, MAP1LC3B, MAP3K8, MED9, MFNG, NDUFC2, NEIL2, NUDCD1, PAICS, PDHB, PHKA2, PIGW, PSMG2, PTPN1, PTPN2, RAB11B, RASD1, RHOV, RNF25, SAP30BP, SASS6, SDC1, SEC16B, SEPSECS, SH3BP2, SLC35A3, SLC71A1, SOX7, SRP68, STK36, SYDE2, TBC1D19, TDRD15, TECTB, THRSP, TJAP1, TMCO4, TMEM243, TRMT13, VPS18, YPEL1, ZC3H18

Column: 40104_2024_1001_MOESM1_ESM.xlsx-H3K27ac_CUT-tag-Predicted_target_genes_from_H3K27ac_differential_peaks
Genes (1302): AACS, ABAT, ABCA3, ABCB10, ABCC3, ABCG1, ABHD4, ABR, ABRAXAS1, ABTB1, ACAA2, ACACA, ACAD9, ACADSB, ACLY, ACMSD, ACOT11, ACOT13, ACOT9, ACSL1, ACSL4, ACSL6, ACTB, ACTN1, ACTR2, ACVR2A, ADA, ADAM15, ADAM19, ADAMTS10, ADAMTS2, ADCY7, ADCY9, ADD2, ADD3, ADGRF5, ADH1C, ADI1, ADK, ADORA2A, ADPRH, ADRB1, ADSS1, ADSS2, AFF1, AFF4, AGFG1, AGL, AGO2, AGRN, AHI1, AKAP13, AKIRIN2, AKR1D1, ALAS1, ALB, ALOX5AP, AMMECR1, AMOTL2, AMPD3, ANGPTL3, ANGPTL4, ANK1, ANKDD1A, ANKRD11, ANKRD13C, ANKRD2, ANKRD44, ANKRD9, ANKS1B, ANO2, ANP32E, ANTXR2, ANXA11, AOAH, AOC1, AOX1, AP2A2, AP4S1, AP5Z1, APBB1IP, APOA1, AQP12A, ARAP2, ARAP3, ARFIP1, ARHGAP12, ARHGAP15, ARHGAP27, ARHGAP45, ARHGDIB, ARHGEF11, ARHGEF26, ARHGEF3, ARIH1, ARL16, ARL2, ARL3, ARL6IP1, ARL6IP5, ARMC2, ARMC9, ARMH3, ARNT, ARPC1B, ARPC2, ARPC5, ARRDC2, ARRDC3, ARSG, ASAH1, ASAP1, ASAP3, ASB3, ATAD2, ATF7, ATG4B, ATL2, ATOH7, ATOSB, ATP11C, ATP2B1, ATP2C2, ATP6AP2, ATRX, AXIN2, AXL, AZI2, B3GALNT1, B3GNT2, B3GNT5, BACH1, BATF, BAZ1A, BCL11B, BCL2L1, BCL2L10, BHLHE41, BICD2, BLTP3B, BLVRA, BMPER, BMPR2, BNIP3L, BOK, BORCS5, BRINP1, BRWD3, BTAF1, BTBD9, BTG1, BTG2, BTK, BTN1A1, BUB1, C2orf42, C3orf70, C6orf62, CA13, CA2, CABLES2, CACNA1D, CACNA1S, CACUL1, CALCA, CAMK2G, CAP1, CAPN15, CAPRIN1, CARS1, CASP8, CASP8AP2, CASS4, CATSPER4, CAVIN1, CBFA2T3, CBL, CBR3, CBX3, CBX7, CCDC146, CCDC28A, CCDC57, CCDC92, CCN1, CCN3, CCND3, CCNG2, CCNI2, CCNJ, CCR5, CCR8, CD101, CD1B, CD200R1, CD244, CD248, CD300LG, CD38, CD44, CD47, CD48, CD55, CD59, CD7, CD80, CD8A, CD8B2, CD99L2, CDADC1, CDC42SE2, CDH23, CDIP1, CDK5R1, CDKN1B, CDKN2B, CEBPG, CEL, CEP170B, CEP295, CEP57, CEP83, CEP85L, CEPT1, CETP, CFAP161, CFAP263, CGN, CHGB, CHST13, CHST15, CHSY1, CKAP4, CLCC1, CLCN4, CLEC3B, CLIC2, CLIP2, CLPS, CMC1, CMPK2, CMSS1, CNKSR3, COA8, COBL, COIL, COL14A1, COMMD1, COPG1, COPG2, COPS4, COPZ1, CORO1C, CORO6, COTL1, CPEB4, CPLANE2, CPN2, CRAMP1, CREM, CRLS1, CRTAM, CRYAA, CSF1R, CSF2RA, CSF2RB, CSF3R, CSGALNACT1, CSGALNACT2, CSRNP1, CTDP1, CTNND2, CTSA, CTSD, CTSS, CTSV, CTSZ, CUEDC1, CXCR1, CXXC5, CYB5B, CYB5D2, CYBC1, CYFIP2, CYRIA, CYRIB, CYTH1, CYTH4, CYTIP, CYTL1, DAD1, DAG1, DAPK1, DAPP1, DARS1, DARS2, DCAF11, DCAF5, DCTN4, DCUN1D2, DDB2, DEF6, DENND11, DENND2D, DENND4C, DENND6B, DEPTOR, DGKD, DGKZ, DHX8, DIPK2A, DISP1, DIXDC1, DMTN, DNAJC6, DOK1, DOT1L, DPEP2, DPF2, DPP4, DSN1, DST, DSTN, DTNB, DUSP10, DUSP4, DUSP8, DYDC2, DYNC1I1, EBF3, ECM1, EDEM1, EDEM3, EEF1A1, EEFSEC, EEPD1, EFHD2, EHD4, EIF4E3, ELF1, ELL2, ELMO1, ELOVL6, ELOVL7, ELP2, EML4, ENG, ENPP2, ENTPD1, ENTPD2, ENTPD4, ENTPD5, EOMES, EPAS1, EPB41, EPB42, EPCIP, EPS15L1, ERBB3, ERG, ERGIC1, ESAM, ESR2, ETFDH, ETS1, ETS2, EVI2A, EVI2B, EVL, EYA3, EZR, F13A1, FAM107B, FAM161B, FAM177A1, FAP, FASN, FBXL15, FBXL5, FBXO3, FBXO34, FBXO4, FBXO40, FBXW8, FCER1G, FERMT2, FGD3, FGF1, FGF18, FGR, FIGNL1, FILIP1L, FKBP1A, FKBP5, FKBP7, FLI1, FLNA, FLNB, FMNL1, FNBP1, FNDC3A, FNIP1, FOS, FOXK1, FOXN3, FOXO3, FOXO4, FPGT, FRA10AC1, FRMD4A, FRMD7, FRRS1, FRYL, FUT7, FUT8, FXR1, FYB1, FYN, GAB3, GALT, GAPDH, GARNL3, GAS6, GAS7, GATA5, GATD3, GBE1, GCAT, GFI1, GFI1B, GFRA2, GHR, GIN1, GLIPR1, GLIPR2, GMCL1, GMIP, GNAI3, GNG2, GNG7, GNLY, GNMT, GON4L, GPAT3, GPCPD1, GPKOW, GPR119, GPR132, GPR137B, GPR141, GPR148, GPR155, GPR17, GPR174, GPR183, GPR65, GPT2, GPX1, GPX3, GRAMD1B, GRAP2, GRK2, GRK3, GRK6, GSAP, GSDMA, GSE1, GZMK, H1-0, H2AX, H3-5, HBA1, HBZ, HDAC7, HDGF, HDGFL3, HDIP1, HECW2, HEPHL1, HERC2, HERC4, HIC2, HIF1A, HIPK1, HIVEP2, HIVEP3, HK2, HLX, HMBOX1, HMG20B, HMGB1, HNRNPAB, HOMER1, HOMER3, HOPX, HOXA3, HOXA5, HOXB1, HOXB2, HOXB3, HOXB4, HOXB5, HRH2, HS6ST1, HSD11B2, HSD17B11, HSD17B12, HSP90AA1, HYCC1, IBTK, ICOS, IDO2, IER3, IER5L, IFI30, IFNAR1, IFT43, IFT80, IGSF1, IGSF6, IKBKE, IKZF1, IL10RA, IL11RA, IL15, IL15RA, IL17RA, IL18RAP, IL2RG, IL31RA, IL33R, IMPA2, INHBE, INIP, INO80C, INPP5A, INPP5D, INPP5F, INPP5K, INTS3, IP6K1, IP6K2, IPCEF1, IPMK, IQCH, IRAG1, IREB2, ITGA4, ITGAD, ITGAV, ITGB1, ITGB3, ITM2A, ITM2B, ITPK1, ITPKA, ITPR3, ITPRIP, JAK1, JAK2, JAKMIP1, JDP2, JUN, JUND, KANK3, KANSL2, KATNA1, KBTBD2, KCNH7, KCNN1, KCTD12, KCTD20, KDM4B, KDM7A, KEL, KIAA0513, KIAA1217, KIF13B, KIFC2, KLF15, KLF2, KLF3, KLF6, KLF7, KLF8, KLF9, KLHL26, KLHL42, KLHL7, KMT2C, KPNA6, KRT24, KRT7, KSR1, L3MBTL1, LACTB2, LAMB3, LAMP1, LAPTM4A, LAPTM5, LARP4, LASP1, LBH, LBP, LBR, LCAT, LCP1, LCP2, LDB1, LECT2, LETM2, LFNG, LGSN, LHFPL5, LIFR, LIMD2, LIMS1, LMCD1, LMLN, LMO2, LMTK1, LONRF1, LOXL3, LPAR5, LPIN1, LRIG1, LRP1, LRP3, LRRC15, LRRFIP1, LRRK2, LSM11, LURAP1L, LY75, LY86, LY96, LYN, LYRM9, M1AP, MACF1, MAFG, MAN1C1, MANBA, MAOA, MAOB, MAP2K3, MAP3K6, MAP3K7, MAP3K7CL, MAPDA, MAPK14, MAPK4, MAPKAP1, MAPKAPK2, MARVELD3, MAST3, MAZ, MBNL1, MBNL3, MBP, MCAM, MCCC2, MCHR2, MCL1, MCM6, MCOLN1, MCRIP2, MCTP2, MCU, MDFIC, ME1, MEAK7, MED26, MEIKIN, MERTK, MESD, METTL27, METTL6, MFN1, MFSD2A, MFSD2B, MGAT2, MGAT3, MGAT5B, MGLL, MGST1, MGST3, MICAL1, MICAL3, MIF4GD, MILR1, MINDY3, MISP, MITF, MKLN1, MKNK1, MKRN3, MMP24, MMP9, MMS19, MMUT, MOB2, MOG, MORC4, MORN5, MOS, MPRIP, MRAP, MRAS, MRPL14, MRPS11, MRPS15, MRPS16, MSH6, MTERF2, MTMR2, MTMR3, MTMR7, MVB12A, MVP, MXD1, MXI1, MYH10, MYH9, MYL9, MYLK, MYO1F, MYO9B, N4BP2L1, NADK2, NANOS3, NAPG, NARF, NBEAL2, NCF2, NCK1, NCKAP1L, NCOA4, NCOA7, NDEL1, NDNF, NDUFA12, NDUFC2, NECTIN1, NEDD4, NEGR1, NEK6, NEU2, NEURL1B, NFATC2, NFIA, NFIC, NFIL3, NFRKB, NFU1, NGEF, NHLRC2, NHSL2, NID1, NIPAL2, NLK, NME4, NMRK2, NOA1, NOCT, NODAL, NOL12, NOL6, NOTCH2, NPLOC4, NPRL3, NQO2, NR1D2, NR5A2, NRARP, NRK, NRP2, NRROS, NSMF, NT5C2, NT5C3A, NT5DC4, NT5M, NUDT8, NUDT9, NUS1, NXPE3, NXT2, OAF, OAT, OCA2, OIT3, OSBP2, OSBPL2, OSBPL8, OTOA, OXA1L, OXNAD1, OXSR1, P2RY10, P2RY12, P2RY8, PACC1, PAG1, PAICS, PAK2, PAN3, PAPSS2, PAQR3, PARD3, PARK7, PARN, PARP12, PAXBP1, PBLD, PBX1, PBX4, PCDH1, PCK1, PCMTD1, PDE10A, PDE1C, PDE3B, PDE4D, PDE7B, PDGFRL, PDHB, PDIK1L, PDK4, PDRG1, PDSS1, PDZK1IP1, PER2, PER3, PES1, PEX5L, PEX6, PFKFB3, PGAP2, PGAP4, PGAP6, PGD, PHACTR4, PHF2, PHF3, PHKB, PHLDA1, PHTF1, PHYKPL, PIAS1, PIGL, PIGU, PIK3R2, PIM1, PIP4K2A, PIP4K2C, PIP4P2, PITPNA, PKD2L1, PKHD1, PKIG, PKN2, PKNOX2, PLAG1, PLAGL1, PLAU, PLCB2, PLCG1, PLCG2, PLCL2, PLEKHA2, PLEKHF1, PLEKHM1, PLEKHO2, PLK3, PLXNC1, PLXND1, PM20D2, PMEPA1, PMFBP1, PNPLA4, PNPLA7, POLD2, POLE2, POLR1B, POU2F1, PPARA, PPARD, PPFIA2, PPHLN1, PPIH, PPL, PPM1E, PPP1CB, PPP1R3C, PPP2R5A, PPP3CA, PPP6R2, PRAM1, PRDM1, PRELID1, PREP, PRKAG2, PRKCD, PRKCH, PRKX, PRODH, PRORP, PRRG1, PSMA3, PSTPIP1, PTAFR, PTBP2, PTGES3, PTPN1, PTPN12, PTPN2, PTPN6, PTPRB, PTPRC, PTPRE, PTPRS, PUS7, PWWP2B, QSOX2, QTGAL, QTMAN, R3HDM2, RAB11A, RAB12, RAB27A, RAB30, RAB31, RAB32, RAB44, RAB9B, RABGAP1L, RAC2, RANBP10, RANBP3L, RAPGEF6, RARRES1, RASGEF1A, RASL10A, RASSF2, RASSF5, RBBP8, RBFOX2, RBM38, RBM6, RBM7, RCOR1, RCSD1, REEP1, REG4, REL, RFESD, RFFL, RFX2, RGCC, RGS1, RGS19, RGS21, RHAG, RHBG, RHOBTB1, RHOF, RHOG, RIN2, RIPOR2, RIPOR3, RMI2, RNF11, RNF19A, RNF208, RNF215, RNF24, RNF7, ROCK1, ROMO1, RP2, RPL13, RPL26L1, RPS6KA1, RPSA2, RRAGD, RSAD2, RSL24D1, RSRP1, RTRAF, RUBCNL, RUNX1, RXRA, RYK, S100A12, S100B, S1PR4, SAMD11, SAMD12, SAMSN1, SARDH, SART3, SAYSD1, SCAP, SCG5, SDE2, SDF4, SDK2, SEC14L1, SEC14L3, SEC16A, SEC22A, SEMA3D, SEMA4D, SEMA5B, SEPSECS, SEPTIN11, SERPINB1, SERPINB6, SERTAD2, SETD3, SETDB1, SEZ6, SGCA, SGK1, SGK2, SGK3, SH2B3, SH2D1A, SH2D6, SH3KBP1, SH3RF1, SHB, SHISA9, SHROOM2, SIDT2, SIK2, SIRPA, SKAP1, SKIDA1, SKP2, SLA, SLC11A1, SLC11A2, SLC15A4, SLC16A3, SLC22A3, SLC25A16, SLC25A24, SLC25A37, SLC25A38, SLC25A39, SLC29A1, SLC2A14, SLC35B1, SLC37A1, SLC37A3, SLC38A1, SLC43A2, SLC43A3, SLC45A3, SLC45A4, SLC46A3, SLC4A1, SLC4A11, SLC51A, SLC6A4, SLC6A9, SLC7A6, SLCO1B1, SLCO3A1, SLMAP, SLX9, SMAP2, SMARCA2, SMC4, SMCO4, SMIM15, SMIM3, SMKR1, SMNDC1, SNX19, SNX2, SNX24, SOX6, SOX9, SPATA13, SPI1, SPRY2, SPTAN1, SPTB, SPTBN5, SQOR, SREBF1, SRPK1, SSBP3, SSH2, SSPN, ST3GAL2, ST3GAL6, ST6GAL1, ST6GAL2, ST7, ST8SIA4, STAB1, STAB2, STAG1, STARD13, STAT1, STIM2, STIP1, STK10, STK11, STK26, STK39, STMP1, STON2, STRBP, STRN, STUM, STX11, STXBP5, SUN1, SUPT4H1, SUSD1, SUSD3, SUSD6, SVBP, SVIL, SYNGR3, SYNM, SYNPO2, TAB3, TACC1, TACC3, TADA2A, TAF1, TAGAP, TAL1, TALDO1, TAMALIN, TAOK3, TARDBP, TARP, TASOR2, TBC1D30, TBC1D7, TBC1D9B, TBL1XR1, TBX19, TCF12, TCF7, TCIM, TDP2, TEAD3, TENT5A, TES, TEX9, TFAP4, TFDP3, TFEC, TFRC, TGFB3, TGFBI, THAP5, THAP8, THBD, THEMIS2, THSD7A, TIMMDC1, TIMP3, TIPARP, TIPE1, TLK2, TLR4, TM2D1, TMCC1, TMED10, TMEM131L, TMEM14C, TMEM154, TMEM168, TMEM229B, TMEM230, TMEM52, TMEM98, TMOD2, TMOD3, TMPO, TNFAIP2, TNFAIP3, TNFRSF10B, TNFRSF14, TNFRSF1B, TNFSF8, TNIP2, TNIP3, TNRC18, TNRC6B, TNRC6C, TNS1, TNXB, TOB1, TOB2, TOLLIP, TOPBP1, TOPORS, TOX, TPD52, TPM1, TPM3, TPM4, TPST1, TRABD, TRAF2, TRAFD1, TRDMT1, TRERF1, TRIM24, TRIM58, TRIM59, TRIM8, TRIP12, TRPC4AP, TRPM1, TRPM5, TRPM6, TRPV2, TRPV3, TSC22D1, TSC22D4, TSPAN1, TSPAN14, TTC6, TTL, TTPA, TUBG1, TYW3, UBASH3A, UBASH3B, UBE2D2, UBE2D3, UBE2H, UBE2O, UBE2R2, UBFD1, UBR2, UGGT1, UNC13D, UPP2, UPRT, UQCC5, USP2, USP38, USP48, USP51, VASH1, VAV3, VEZF1, VIPR1, VPS54, VSIG10L, VSIR, VWA3B, WBP4, WDR20, WDR33, WDR72, WDR73, WDSUB1, WIPF1, WNK4, WNT7B, WNT8B, WWOX, XCL1, XIRP1, XKRX, XPO6, YWHAG, ZBTB2, ZBTB20, ZBTB21, ZBTB7A, ZC3H11A, ZCCHC24, ZDHHC20, ZDHHC7, ZEB1, ZEB2, ZFC3H1, ZFHX3, ZFP36L1, ZFPM1, ZHX3, ZMAT4, ZNF335, ZNF423, ZNF516, ZNF618, ZNF831, ZZZ3
